Paper: PMC9633210
Source: Rummagene, which extracts columns of genes from supplementary tables. Genes are given as human symbols even where the study used another organism, and not in the table's order.

Column: 5844846.f1.docx-3-mRNA
Caption: The following supplementary materials are available. Table S1: performance of models based on autoencoders with different numbers of nodes in hidden layers. Table S2: CV-like performance of models based on autoencoders with different numbers of nodes in hidden layers. Table S3: subgroup of patients from TCGA cohort. Table S4: top 50 mRNA, 30 miRNA, and 50 methylation features associated with subgroup based on ANOVA. Table S5: result of KEGG pathway enrichment analysis  Click here for additional data file
Genes (49): ANKRD6, AP3B1, APBB1, CACNG4, CERS4, CIMAP3, CLDN11, CNOT6, CTSF, DHX15, ETNK2, EXOC6, FAM120A, FBLN1, FBXO17, GFRA3, GNPNAT1, LARP6, LTBP3, MARK1, MCCC2, MRPS27, NPTXR, PALM, PDE9A, PDLIM4, PI4K2B, PPP1R14A, RARS1, RGN, RND2, RTL8B, SALL2, SCARA3, SGCE, SHF, SHISA4, SLC22A17, SLF1, SMIM15, SMO, SV2A, TCF7L1, TLCD5, TMEM161B, UHRF1, USP2, UTP15, ZNF853

Column: 5844846.f1.docx-3-Methylation
Genes (47): ADAM11, AMER3, ATP1B2, B3GAT1, BAIAP3, BDNF, BRINP3, CAMK2N2, CBX7, COL9A3, CYB5R1, DRAXIN, ELMOD1, EPO, FAM163A, FBXL15, FHOD3, HRK, INSRR, INSYN1, ISLR2, KCNA2, KIF1A, LHX4, LHX9, MAD2L2, MYH11, NPAS1, NPY1R, NRROS, PAX2, PDE9A, PDGFRA, PSD, RCL1, RGL3, RIMKLB, RRP15, RSPO4, S1PR1, SHISA7, SLC30A3, TMEM200B, TNFRSF1B, TRIM9, UNCX, VASH1
